Paper: PMC7454191
Gene lists read by software from the paper's tables and supplementary files (Rummagene). Names were converted to human gene symbols, whatever the organism studied; row order is not kept.

Column: v1.xml-Table_1-Gene
Genes (6): AKT3 CTNNA1 CTNND1 GRIN2A NFATC3 PPP1R13B

Column: v1.xml-Table_3-Gene_1
Genes (8): CNOT1 DDX28 GFOD2 GNL3 HSPA9 IMMP2L L3MBTL2 OGFOD2

Column: v1.xml-Table_3-Gene_2
Genes (10): DDX28 GFOD2 GNL3 HSPA9 IMMP2L L3MBTL2 OGFOD2 PBRM1 SHMT2 WDR55
